Gene lists read by software from the paper's tables and supplementary files (Rummagene). Names were converted to human gene symbols, whatever the organism studied; row order is not kept.

Genes (7): CCL2 ICAM1 KLF2 KLF4 NOS3 SELE VCAM1
Column: v1.xml-Table_1-Entrez_Symbol

Paper: PMC4618717
